Paper: PMC7025850
Gene lists read by software from the paper's tables and supplementary files (Rummagene). Names were converted to human gene symbols, whatever the organism studied; row order is not kept.

Column: 1677-6119-ibju-46-02-0287.nxml--Unnamed_0
Caption: lung and breast cancer were included. Results from this genotyping test are presented in **Table-1**  SNP genotyping results associated with some cancer typesColorectal CancerCDH1CRAC1EIF3HIntergenic_10p14Intergenic_20p12Intergenic_8q24 region3LOC120376RHPN2SMAD7Lung CancerCHRNA3TERTBreast CancerCASP8CHEK2 1100delCESR1FGFR2Intergenic_2q35Intergenic_8q24LSP1MAP3K1MRPS30PALB2 1592delTTNRC9
Genes (14): CASP8, CDH1, CHRNA3, EIF3H, ESR1, FGFR2, GREM1, LSP1, MAP3K1, MRPS30, RHPN2, SMAD7, TERT, TOX3
